Paper: PMC11935488
Gene lists read by software from the paper's tables and supplementary files (Rummagene). Names were converted to human gene symbols, whatever the organism studied; row order is not kept.

Column: mmc1.xlsx-High_and_low_delta_intima_3_mon-Appendix_A; mmc2.xlsx-intimaareal_12mdr-Appendix_A; mmc3.xlsx-3_mdr_MACE-Appendix_A; mmc4.xlsx-12_mdr_MACE-Appendix_A
Genes (51): CXCL16, SCGB3A2, CNTN1, MEPE, PI3, TFPI, FABP4, CHIT1, TNFSF13B, CCL16, EPHB4, RETN, CD93, KLK6, CPB1, TFF3, HSPG2, TNFRSF10C, GP6, SPP1, CPA1, TIMP4, ITGB2, CSTB, RARRES2, PCSK9, CCL15, FAS, SPON1, MPO, CTSD, TNFRSF14, CD163, CTSZ, COL1A1, PON3, SELE, CCL24, GRN, AXL, PGLYRP1, CDH5, MB, TNFRSF11B, PRTN3, AZU1, CHI3L1, ALCAM, EGFR, SELP, LTBR
